Gene lists read by software from the paper's tables and supplementary files (Rummagene). Names were converted to human gene symbols, whatever the organism studied; row order is not kept.

Genes (43): ACKR3, CCL11, CCL13, CCL15, CCL18, CCL20, CCL26, CCL8, CCR1, CCR5, CD4, CSF1R, CSF2RB, CSF3, CXCL1, CXCL6, CXCL8, CXCR2, FAS, IL11, IL16, IL18R1, IL20RB, IL23A, IL2RA, IL2RB, IL2RG, IL31RA, IL33R, IL4R, IL5RA, IL6, IL6R, INHBB, LIF, OSMR, TGFB3, TNFRSF10D, TNFRSF12A, TNFRSF18, TNFRSF1B, TNFRSF21, TNFSF13B
Column: ijms-23-05653.nxml--Unnamed_0
Caption: TNFSF13B, CSF3, IL2RG, IL6R, IL20RB, and IL23A were more upregulated in nonECRS-Ctrl than ECRS-Ctrl (**Table 2**)  Upregulated genes for “cytokine–cytokine receptor interaction.” Upregulated DEGs were represented with 〇. CCL13, CCL18, CCL26, TNFRSF18, INHBB, IL1RL1, and IL2RA in ECRS-Ctrl were more upregulated compared to nonECRS-Ctrl, and CCL2, CCL8, CCL20, CCR5, CXCL1, CXCL6, CXCR2, FAS, TNFRSF1B, TNFSF13B, CSF3, IL2RG, IL20RB, and IL23A in nonECRS-Ctrl were more upregulated compared to ECRS-Ctrl. The upregulated genes in Asp-Ctrl were similar to the DEGs of ECRS-Ctrl and nonECRS-Ctrl, but TNFRSF10D, IL6, IL11, IL31RA were only upregulated in Asp-Ctrl compared with the DEGs of ECRS-Ctrl and nonECRS-CtrlUpregulated DEGsCCL8CCL11CCL13CCL15CCL18CCL20CCL26CCR1CCR5CXCL1CXCL6CXCL8CXCR2CD4FASLIFTNFRSF1BTNFRSF10DTNFRSF12ATNFRSF18TNFRSF21TNFSF13BACKR3CSF1RCSF2RBCSF3INHBBIL1RL1IL2RAIL2RBIL2RGIL4RIL5RAIL6IL6RIL11IL16IL18R1IL20RBIL23AIL31RAOSMRTGFB3

Paper: PMC9146754
